Paper: PMC13489951 (part 6 of 9)
Source: Rummagene, which extracts columns of genes from supplementary tables. Genes are given as human symbols even where the study used another organism, and not in the table's order.

Column: 41586_2026_10703_MOESM3_ESM.xlsx-ST9-Unnamed_57
Genes (1702): A4GALT, ABAT, ABCB4, ABHD2, ABL1, ABO, ABTB1, ABTB2, ABTB3, ACCS, ACO1, ACOX3, ACSBG1, ACSF3, ACSM6, ACTN4, ACTR2, ACTR3B, ACTR3C, ACVR2B, ADAM11, ADAM18, ADAM20, ADAM23, ADAM32, ADAMDEC1, ADAMTS1, ADAMTS14, ADAMTS20, ADAMTSL2, ADCY4, ADCY5, ADCY7, ADGRA2, ADGRA3, ADGRF3, ADGRF5, ADGRG1, ADGRG3, ADGRL4, ADH1C, ADSL, AEBP2, AFAP1, AFF1, AFF3, AGA, AGBL3, AGO1, AGO2, AGPAT3, AGTR1, AHR, AIFM2, AKAP8, AKNAD1, ALCAM, ALDH3B1, ALPK3, AMBRA1, AMD1, AMIGO2, AMN, AMZ1, ANGPTL3, ANK1, ANK2, ANKLE2, ANKRD1, ANKRD30BL, ANKRD39, ANKRD55, ANO8, ANTXR2, ANXA10, ANXA11, ANXA6, APBA1, APBA2, APBB1IP, APBB2, APMAP, APOA1, APOD, AQP6, ARAP1, ARAP3, AREG, AREL1, ARF1, ARFGAP2, ARFGAP3, ARFGEF1, ARFGEF2, ARG1, ARHGAP15, ARHGAP20, ARHGAP21, ARHGAP22, ARHGAP26, ARHGAP5, ARHGEF12, ARHGEF25, ARHGEF26, ARHGEF3, ARHGEF37, ARHGEF7, ARK2C, ARL11, ARL14EPL, ARL2BP, ARL8B, ARMC2, ARMC7, ARMC8, ARPC4, ARPP21, ARRB2, ARRDC2, ASB3, ASB6, ASH2L, ASNS, ASPRV1, ASXL1, ATAD3B, ATF1, ATF6B, ATG10, ATG16L1, ATL2, ATOH8, ATP11A, ATP11B, ATP13A4, ATP2A3, ATP2B4, ATP5MC3, ATP6V0A2, ATP6V1C2, ATP6V1H, ATP8A1, ATP8B4, AXL, B3GALNT1, B3GAT2, B3GLCT, B3GNT5, B3GNT7, B4GALNT4, B4GALT6, BACH2, BAG1, BAG3, BANK1, BANP, BASP1, BATF3, BBS1, BCAR3, BCDIN3D, BCKDHB, BCL2L11, BCL9, BEGAIN, BICC1, BICRA, BIK, BLTP1, BMPER, BNC1, BNIP3, BOLA3, BORA, BPIFA1, BPIFB1, BRCA2, BRF1, BRMS1L, BSDC1, BTBD3, BTF3, BUB1B, BZW2, C11orf58, C11orf87, C12orf42, C16orf78, C17orf107, C1QTNF7, C1orf105, C20orf203, C2orf42, C2orf92, C3orf52, C3orf80, C4orf51, C5, C5orf22, C6orf141, C8orf48, CA11, CA4, CA6, CA8, CABIN1, CABP1, CABP7, CACNA1D, CACNA1E, CACNG3, CACNG4, CACUL1, CALM1, CALN1, CALR3, CAMK2A, CAPN13, CAPN14, CAPN3, CAPZA3, CARD19, CARD6, CARHSP1, CARS1, CARS2, CASP3, CATSPER4, CBFA2T3, CBLB, CBLN2, CBR1, CCDC112, CCDC117, CCDC125, CCDC158, CCDC57, CCDC6, CCDC62, CCDC63, CCDC80, CCDC86, CCDC9, CCDC93, CCK, CCL2, CCN4, CCND2, CCNG2, CCR6, CCSER1, CD160, CD177, CD200, CD200R1L, CD276, CD2AP, CD300A, CD44, CD47, CD82, CDC26, CDC42EP2, CDC42EP4, CDH18, CDH6, CDH9, CDHR2, CDIP1, CDK5RAP2, CDKL1, CDR2L, CDRT15, CEACAM3, CEACAM8, CEBPA, CEBPD, CEBPG, CELA1, CELF4, CEMIP2, CEP120, CEP68, CEP78, CEP85L, CEPT1, CES3, CFAP126, CFAP20DC, CFAP263, CGA, CHD6, CHGB, CHID1, CHKA, CHRM3, CHST1, CHSY1, CIMAP1C, CITED2, CKAP2L, CLDN16, CLEC1A, CLEC4A, CLIC3, CLNK, CLPTM1L, CLRN1, CLVS2, CMA1, CMKLR1, CMTM2, CNDP1, CNDP2, CNGA4, CNNM4, CNOT10, CNOT11, CNOT2, CNR2, CNTNAP5, COA5, COL25A1, COL28A1, COL6A3, COL9A3, COLGALT2, COMMD10, COMMD8, COPS4, CORO1C, COX18, COX7B2, COX7C, COXFA4, CPEB4, CPLX4, CPM, CPNE8, CPQ, CPXM2, CRACR2B, CRHR2, CRISPLD1, CRTC3, CRYBG3, CS, CSAD, CSF2RB, CSGALNACT1, CSMD1, CSNK1D, CSNK1G3, CSPG4, CSRP2, CST3, CST7, CSTA, CTAGE1, CTDP1, CTNND2, CTSD, CTSL, CTSW, CTTN, CTXN3, CUL2, CWC15, CXCL8, CXCR4, CYB561, CYCS, CYFIP2, CYP4F3, CYP8B1, CYREN, CYRIA, CYSLTR2, CYTH4, D2HGDH, DAAM1, DAB1, DAB2IP, DACH1, DACT1, DAD1, DAOA, DAP, DAZAP1, DBI, DBT, DBX1, DCAF4L1, DCLRE1B, DCTN1, DCTN6, DDIT4L, DDN, DDX10, DDX19A, DEFA5, DEFB1, DEFB136, DENND1A, DENND2A, DENND2B, DENND5B, DEPP1, DERL1, DESI2, DGKI, DHFR2, DHRS2, DHRS7, DHRS7B, DHX35, DIP2B, DIPK2A, DIRAS1, DISP3, DLC1, DLGAP1, DLGAP2, DMAC1, DMRT1, DMWD, DNAH5, DNAJB6, DNAJC3, DNMT3A, DNPEP, DOCK10, DOCK4, DOK5, DPAGT1, DPP6, DPPA2, DPYSL3, DRC11, DRC11L, DRC7, DRD4, DSC1, DSTN, DUSP6, DYNC1H1, DYNC2I1, DYSF, E2F3, E2F5, EBF1, ECHDC1, ECRG4, EDIL3, EDN2, EEFSEC, EEIG2, EFCAB11, EFCAB5, EFHD2, EFR3B, EGFL7, EGLN1, EGLN3, EHD2, EHF, EID1, EIF4E3, EIPR1, ELL, ELOVL5, EMB, EMCN, EMID1, EMP2, ENPP5, ENTPD8, ENTREP1, EOMES, EP400, EPAS1, EPC2, EPCIP, EPHA4, EPHB1, EPS8L3, ERI1, ERI2, ERICH4, ESR1, ETS1, ETV6, EXOC2, EXOC3, EXOC5, EXT1, EYA1, FAM110A, FAM114A2, FAM124B, FAM167A, FAM216B, FAM220A, FAM25A, FANCC, FAR2, FASLG, FAT2, FBLN5, FBRSL1, FBXL17, FBXL4, FBXO15, FBXO42, FBXW11, FCGR3A, FECH, FEM1C, FEZ2, FGF14, FGF7, FGFBP1, FGGY, FHIT, FILIP1L, FKBP2, FLRT3, FLT1, FMN1, FMO1, FNDC3A, FOLR3, FOXI1, FOXN3, FOXO1, FOXO3, FOXP1, FOXRED2, FRMD6, FRMPD1, FRRS1, FRY, FSCB, FSCN2, FUT7, GABARAPL2, GABRB1, GABRG2, GABRG3, GABRR1, GABRR2, GALC, GALE, GALNT10, GALNT2, GALR1, GARIN4, GART, GAS7, GATAD1, GATB, GATD3, GATM, GBA1, GBA3, GBE1, GCH1, GCNT4, GFI1, GFOD2, GFRA1, GGT1, GIGYF2, GJA1, GJB6, GJD4, GLIPR1L1, GLIS3, GLRX2, GLT1D1, GMIP, GNA12, GNA14, GNAI1, GNAQ, GNB1, GNLY, GNRH1, GNS, GON7, GOPC, GOT1L1, GOT2, GP6, GPCPD1, GPD2, GPI, GPR132, GPR161, GPR18, GPR21, GPR3, GPR35, GPR4, GPR6, GPR65, GRAMD1B, GRAMD2B, GRID1, GRK6, GSDMB, GSE1, GSG1L, GSTM4, GTF2A1, GTF2I, GUCA1C, GUCD1, GYPC, HACD4, HAUS5, HAVCR2, HBS1L, HCK, HCLS1, HDAC4, HDC, HDDC2, HDGF, HDGFL1, HEBP2, HEG1, HENMT1, HERC2, HERC4, HES6, HEXIM2, HHAT, HIPK2, HIVEP2, HIVEP3, HK2, HLA-C, HMBOX1, HMGCL, HNRNPD, HNRNPM, HOXA10, HOXA11, HOXA6, HOXA7, HOXA9, HOXB1, HOXB2, HOXB4, HOXB5, HOXB7, HOXB8, HOXB9, HPGDS, HPS4, HRH4, HROB, HSD17B4, HSH2D, HSPB1, IBTK, ICAM5, IDO2, IER3IP1, IFNA14, IGF2R, IGSF10, IKZF2, IL12A, IL12RB1, IL16, IL1B, IL5, IL6R, ILDR2, ILKAP, INPP5A, INPP5F, INSC, INSL6, INSM1, INSYN2A, INSYN2B, IPO8, IQGAP3, IQSEC1, IQSEC3, IRF2, IRX1, IRX3, ITGA1, ITGA3, ITGB4, ITGB6, ITIH1, ITM2B, ITPKA, ITSN1, JADE1, JAML, JARID2, JPT1, KAT6A, KAT6B, KATNAL1, KATNB1, KAZN, KBTBD12, KBTBD8, KCNA4, KCNA6, KCNA7, KCNC3, KCNE4, KCNH8, KCNIP1, KCNIP3, KCNJ1, KCNJ12, KCNJ18, KCNJ6, KCNMB1, KCNU1, KCTD10, KCTD12, KCTD4, KDF1, KDM4C, KDM6B, KDM8, KHDC1L, KHDRBS2, KIAA0513, KIAA0825, KIAA1217, KIAA1549L, KIF13B, KIF14, KIF1B, KIF21A, KIF21B, KIF26B, KIF4B, KIF5C, KIFAP3, KIT, KIZ, KLF2, KLF6, KLHL14, KLHL23, KLHL25, KLHL38, KMO, KRABD3, KRR1, KRT17, KRT5, KRTAP5-11, KRTCAP3, KTN1, L1TD1, L3MBTL3, LAMA3, LAMB2, LAMC1, LAMC3, LAMTOR3, LARP1B, LARS2, LASP1, LAT, LDLR, LEPROT, LGALS12, LGALSL, LGR5, LGSN, LHPP, LIF, LIG1, LIG3, LINGO1, LMAN1L, LMO3, LMX1A, LOXL3, LOXL4, LPAR3, LPAR5, LPGAT1, LPL, LRATD2, LRIG1, LRMDA, LRP1B, LRP3, LRPAP1, LRRC1, LRRC18, LRRC20, LRRC39, LRRC43, LRRC70, LRRC74A, LRRC8B, LRRK1, LRSAM1, LSG1, LSM8, LTA, LTBP4, LTBR, LTC4S, LTF, LUZP2, LVRN, LY6H, LY75-CD302, LYL1, LYPD1, LYPD6B, LYRM4, LYST, MACF1, MACIR, MACROH2A1, MAEA, MAF, MAGEF1, MAK, MALL, MALSU1, MAN1C1, MAN2A1, MANBA, MAP1LC3C, MAP3K1, MAP3K7, MAP3K7CL, MAP4K5, MAPK13, MAPKAP1, MAPKAPK2, MAPRE2, MAPT, MARCO, MARK1, MARVELD1, MARVELD2, MAST4, MAT1A, MATCAP2, MB, MBIP, MBOAT1, MBP, MC4R, MCCC2, MCFD2, MCHR1, MCM6, MCPH1, MCTP2, MDN1, MED22, MED4, MEGF11, MEGF9, MEI4, MEIKIN, MEIS1, MET, METTL16, METTL24, METTL27, METTL4, MEX3C, MFAP3L, MFHAS1, MFSD1, MFSD12, MFSD2B, MGAT5, MGLL, MIDN, MIER3, MINPP1, MIPOL1, MMP19, MMRN2, MN1, MOXD1, MPEG1, MPO, MPP2, MPPE1, MR1, MRAP2, MREG, MRO, MRPL19, MRPL35, MRPL55, MRPS18A, MRPS22, MSC, MSGN1, MSL3B, MTAP, MTCL1, MTDH, MTMR10, MTMR2, MTNR1B, MTR, MTRES1, MTSS1, MTSS2, MTUS1, MTUS2, MXD3, MYB, MYBPC3, MYL12B, MYO1H, MYO3B, MYO9B, MYOF, MYOM2, MYRFL, MYT1L, N4BP1, NAA20, NAA60, NANS, NAV1, NAV3, NBAS, NBN, NCALD, NCF1, NCF2, NCK2, NCMAP, NCOA1, NCOR2, NDEL1, NDFIP1, NDST3, NDUFB4, NDUFV2, NECAB1, NECTIN1, NEDD4L, NEDD9, NEIL1, NEK10, NEK2, NEMP2, NENF, NEURL2, NFASC, NFATC1, NFE2L2, NFIL3, NFIX, NFRKB, NHERF2, NHLH2, NIBAN1, NIN, NIPAL4, NKAIN2, NKAIN3, NKD1, NKX2-3, NKX6-2, NME7, NMT1, NMUR2, NNMT, NOCT, NOL4L, NOX3, NPAS3, NPLOC4, NPM2, NPTX2, NPY, NR2F2, NR5A2, NRCAM, NRG4, NRIP1, NRP2, NRROS, NRXN2, NRXN3, NSD2, NSMCE3, NTAN1, NTSR1, NUCLEOLIN, NUP210, NUP214, NUP50, NUP93, NXPH2, OAT, OBI1, OCA2, OGDH, OGFRL1, OLFM4, OLIG1, OLIG2, OPALIN, OPCML, OPRK1, OR13F1, OR1M1, OR2AG2, OR4E2, OR6B1, ORAI1, ORAI2, ORAI3, OSBPL2, OSBPL9, OSTF1, OSTN, OTOL1, OTOP1, OTULINL, P2RX5, P2RY11, PABIR1, PABPC3, PACRG, PACRGL, PACS1, PACSIN2, PAPLN, PAQR8, PARD3, PARD3B, PAWR, PBK, PCDH8, PCGF3, PCNX2, PCSK1, PCTP, PDE3B, PDE4B, PDE4D, PDGFA, PDGFC, PDGFRA, PDLIM1, PDLIM2, PDZD2, PDZD8, PDZRN4, PEAK3, PELI2, PEX5L, PFKFB3, PGM2, PGPEP1L, PHACTR1, PHF20, PHF3, PHLDA1, PHLDA3, PHLDB1, PHLPP1, PICALM, PIEZO1, PIGK, PIGT, PIK3AP1, PIK3IP1, PIK3R1, PIK3R5, PIK3R6, PIP4K2A, PITPNA, PITPNC1, PITPNM2, PJA2, PKD2, PKD2L1, PKDCC, PKHD1L1, PLA2G4B, PLA2G5, PLAC8, PLAC9, PLAGL1, PLAT, PLD1, PLD5, PLEKHA7, PLEKHD1, PLIN2, PLN, PLPP1, PLSCR1, PLSCR5, PLTP, PLXNA4, PLXNC1, PLXND1, PMVK, PNPLA8, POLE, POLL, POLR3B, POPDC2, POU2AF2, POU2F1, POU3F1, POU4F1, PPARG, PPARGC1A, PPARGC1B, PPCDC, PPFIBP1, PPFIBP2, PPHLN1, PPIF, PPIG, PPM1B, PPM1F, PPM1H, PPP1CB, PPP1R13B, PPP1R15B, PPP1R1C, PPP1R3A, PPP3R1, PRAG1, PRDM1, PRDM5, PREX1, PRF1, PRICKLE1, PRKAG2, PRKCB, PRKCD, PRKCE, PRMT3, PROK2, PROM2, PROX2, PRPF18, PRR14L, PRR16, PRR5L, PRR9, PSMA1, PSMA6, PSPC1, PSTPIP1, PTBP2, PTCH1, PTDSS1, PTGER4, PTPN14, PTPN3, PTPN4, PTPRE, PTPRR, PTX4, PUM2, PUM3, PWP1, PWP2, PWWP2B, PXDN, PXDNL, PXYLP1, QPRT, QRSL1, QSOX2, QTMAN, QTRT2, R3HCC1, RAB18, RAB22A, RAB31, RAB32, RAB36, RAB4A, RABGEF1, RABGGTA, RAD23B, RAD51AP2, RAD54L2, RAG2, RAI14, RALGAPA2, RALGDS, RAMP3, RANBP10, RANBP9, RAP2B, RARB, RARRES1, RASD2, RASGEF1B, RASGRF1, RASL11A, RASSF1, RASSF2, RB1CC1, RBFOX1, RBFOX2, RBM20, RBM26, RBSN, RCAN1, RCC2, RCOR1, RD3, RDH14, REDIC1, REEP3, REPS1, RERE, RET, RFFL, RFK, RFT1, RFX3, RFXANK, RGL1, RGMA, RGPD1, RGPD3, RGS2, RGS3, RGS9, RHBDF2, RHOBTB1, RHOG, RHOQ, RHOV, RHPN1, RIN3, RIPOR2, RMDN3, RNASE3, RNF112, RNF144B, RNF145, RNF152, RNF187, RNF2, RNF213, RNF220, RNF24, RNGTT, ROR1, RPA3, RPE65, RPIA, RPL22L1, RPLP1, RPN1, RPS6KA2, RPTOR, RREB1, RRM1, RRM2B, RRP12, RRP15, RSPO3, RSRC1, RSU1, RTCA, RTF1, RTF2, RTN4, RTTN, RUNX1, RXYLT1, RYBP, S100A10, S100A8, S100A9, S1PR1, SAC3D1, SAMSN1, SARAF, SARDH, SARM1, SCAF11, SCAF8, SCFD2, SCG2, SCGB1A1, SCGB1D4, SCHIP1, SCIMP, SCML4, SCOC, SCRN1, SCT, SDCCAG8, SDSL, SEL1L, SEL1L3, SELENON, SELENOP, SELP, SEMA3A, SEMA4A, SEMA4B, SEMA4C, SEMA4D, SEMA4F, SERPINB8, SERPINB9, SESN3, SEZ6L, SFMBT2, SFSWAP, SFTPB, SGK1, SGMS1, SGPP1, SH2D4A, SH2D4B, SH3BP4, SH3BP5, SH3BP5L, SH3PXD2B, SHD, SHH, SHISA2, SHISA5, SHISA9, SHISAL2A, SHOX2, SHPRH, SHQ1, SIAH3, SIGLEC10, SIGLEC12, SIGLEC15, SIGLEC8, SIK1, SIK3, SIN3B, SIPA1, SIPA1L1, SIRPG, SIRT5, SKAP2, SKI, SKIDA1, SLC10A7, SLC12A7, SLC13A2, SLC14A1, SLC14A2, SLC15A5, SLC16A7, SLC17A9, SLC18A1, SLC19A1, SLC1A3, SLC22A4, SLC25A25, SLC25A51, SLC27A2, SLC28A3, SLC2A12, SLC35A1, SLC35G2, SLC35H1, SLC38A11, SLC39A10, SLC39A11, SLC46A3, SLC4A1, SLC66A1, SLC7A6OS, SLC8A1, SLCO2B1, SLCO4C1, SLCO5A1, SLX9, SMAD4, SMAD7, SMAD9, SMARCA2, SMARCA4, SMIM15, SMIM21, SMIM23, SMIM8, SMYD3, SND1, SNED1, SNPH, SNTG1, SNX10, SNX29, SNX8, SORCS1, SORL1, SOWAHC, SOX2, SP1, SP7, SPACA9, SPAG17, SPATA13, SPATA16, SPEG, SPIDR, SPMIP2, SPMIP7, SPN, SPNS2, SPOCK2, SPON1, SPON2, SPPL2A, SPPL3, SPRED2, SPRY4, SPTLC2, SRC, SRD5A3, SRPK2, SRR, SRSF12, SRSF5, SSH1, SSR1, SSTR4, ST14, ST3GAL4, ST3GAL5, ST6GAL1, ST6GALNAC3, ST6GALNAC5, ST8SIA1, STAB1, STAC3, STAP1, STARD13, STAU2, STBD1, STIM2, STK10, STK17A, STK39, STMN2, STX2, STX6, STXBP6, SUCLG1, SUCLG2, SUCNR1, SUDS3, SUN1, SUSD2, SV2C, SVIL, SVOPL, SWAP70, SYF2, SYK, SYNPO, SYT1, SYT12, SYT17, TAAR1, TAF4B, TAL2, TAPT1, TARP, TBC1D16, TBC1D2, TBCC, TBCE, TBX15, TBX18, TBX3, TBX4, TCAIM, TCP10L, TCTN1, TCTN2, TDRKH, TEC, TENT4A, TENT5A, TESC, TET2, TEX22, TFF3, THEMIS, THOC1, THYN1, TIAM2, TIMP3, TKT, TLE3, TLK1, TLR4, TLR5, TLR9, TM2D3, TMEM106C, TMEM11, TMEM121, TMEM123, TMEM135, TMEM144, TMEM154, TMEM18, TMEM181, TMEM182, TMEM200B, TMEM225, TMEM238L, TMEM248, TMEM43, TMEM62, TMEM65, TMEM68, TMEM72, TMOD1, TMPPE, TMPRSS11D, TMPRSS13, TMSB10, TNFRSF10A, TNFRSF1A, TNFRSF8, TNFSF13B, TNFSF8, TNIP3, TNR, TNS3, TOM1L2, TOMM70, TOP2B, TOPORS, TOR1A, TOX, TP53I11, TP63, TPCN1, TPD52L1, TPM1, TPO, TREM1, TRIB1, TRIM14, TRIM2, TRIM24, TRIM43, TRIM67, TRIM69, TRIM8, TRIO, TRIQK, TRPM3, TRPS1, TSC22D1, TSPAN13, TSPAN32, TSPYL6, TTC33, TTC39C, TTR, TUBB6, TUT7, TXNDC2, TXNL1, TYW5, UBA5, UBA6, UBAC1, UBE2D4, UBE2T, UBR2, UGT2B11, UGT2B28, UMODL1, UNC13A, UNC13D, UNC93B1, UPB1, USE1, USP10, USP25, USP54, UST, UTP14C, VAT1, VAV2, VAV3, VEGFA, VEGFC, VPS18, VPS41, VPS53, VRK2, VSTM1, VSX1, VTI1B, VWC2, WARS1, WASF1, WASF2, WASF3, WBP1L, WDR25, WDR36, WDR4, WDR45B, WFIKKN2, WFS1, WHRN, WLS, WNT4, XKR9, XPA, XRCC3, XXYLT1, XYLT1, YIPF5, YIPF7, YJEFN3, YPEL1, YPEL5, YWHAG, YWHAQ, YWHAZ, ZAP70, ZBBX, ZBTB16, ZBTB20, ZBTB7C, ZC3H15, ZC3H18, ZC3H3, ZC3H7A, ZCCHC14, ZCCHC2, ZCCHC24, ZDHHC11, ZDHHC17, ZDHHC19, ZDHHC20, ZFAND3, ZFAND6, ZFHX3, ZFHX4, ZFP69B, ZKSCAN2, ZMAT3, ZMAT4, ZNF202, ZNF212, ZNF217, ZNF281, ZNF319, ZNF32, ZNF366, ZNF407, ZNF423, ZNF496, ZNF552, ZNF557, ZNF608, ZNF611, ZNF648, ZNF703, ZNF704, ZNF708, ZNF710, ZNF717, ZNF763, ZNF804A, ZXDC, ZZZ3

Column: 41586_2026_10703_MOESM3_ESM.xlsx-ST9-Unnamed_63
Genes (1686): ABCA1, ABCA4, ABCB10, ABCB4, ABCE1, ABCG1, ABHD12B, ABHD15, ABHD17B, ABHD4, ABI1, ABR, ABTB1, ABTB2, ACKR3, ACKR4, ACOT12, ACOX3, ACP5, ACSL3, ACSM6, ACTN1, ACTR3, ACY3, ADA2, ADAMTS2, ADAMTSL1, ADAT3, ADCK2, ADCY3, ADCY9, ADD1, ADGRA2, ADGRF1, ADGRG1, ADGRG7, ADI1, ADPGK, ADRA2A, ADRB2, ADSL, AFAP1L1, AFF1, AFF3, AGO2, AGO3, AGO4, AHCYL1, AHI1, AIFM2, AIM2, AK7, AKAP11, AKAP13, AKAP7, AKAP9, AKIP1, AKNA, ALDH1A3, ALG10B, ALG1L2, ALG5, ALOX5AP, ALPK2, AMBP, AMZ1, AMZ2, ANAPC7, ANGPT1, ANK3, ANKDD1B, ANKRD12, ANKRD17, ANKRD27, ANKRD28, ANKRD55, ANKS1A, ANXA1, ANXA2, AP1B1, AP2A2, AP3B1, AP3M2, APBA2, APOA1, APP, ARAP1, ARFGEF1, ARG2, ARHGAP12, ARHGAP15, ARHGAP19, ARHGAP20, ARHGAP25, ARHGAP27, ARHGEF10L, ARHGEF25, ARHGEF3, ARHGEF7, ARID1B, ARID5B, ARK2N, ARL11, ARL14EP, ARL4A, ARL5C, ARL6IP5, ARL8B, ARMC2, ARMH3, ARNT2, ARPC4, ARRDC2, ASAH2, ASAP1, ASCL2, ASGR2, ASIC2, ASIP, ATF7, ATF7IP2, ATG16L2, ATG4C, ATOH8, ATP10A, ATP11B, ATP1A3, ATP2B4, ATP5PF, ATP6V1H, ATP7B, ATP8A1, ATP8B1, ATP8B4, ATXN1, ATXN7, AZIN1, B3GNT2, B4GALT6, BAALC, BACH2, BAK1, BARHL2, BATF3, BBS12, BBX, BCAR3, BCAT1, BCKDHB, BCL2, BCL7A, BCO2, BCR, BEND5, BEND6, BHLHE22, BICD1, BIN2, BLK, BLNK, BMAL1, BMF, BMP10, BMP8B, BMPER, BOLA3, BRD3, BRD7, BRF1, BSPRY, BTBD3, BTBD9, BTG2, C10orf105, C10orf71, C11orf24, C11orf65, C11orf96, C12orf42, C12orf76, C16orf82, C1QTNF4, C1orf105, C1orf116, C1orf21, C3orf52, C4orf36, C9orf152, C9orf72, CACNB4, CALCRL, CALHM6, CALML4, CAMK1D, CAMTA1, CAPN3, CAPZB, CARD11, CARD19, CARMIL1, CARS2, CASP10, CASP8, CBLB, CBX6, CC2D2A, CC2D2B, CCDC102A, CCDC12, CCDC167, CCDC182, CCDC32, CCDC50, CCDC6, CCDC71L, CCDC80, CCDC88C, CCDC91, CCK, CCL3, CCN2, CCN5, CCNA1, CCND2, CCND3, CCNE1, CCNG1, CCNJL, CCNY, CCNYL1, CCR1, CCR2, CCR6, CCR7, CCSAP, CCT8, CD180, CD2, CD200, CD207, CD22, CD27, CD28, CD2AP, CD300A, CD34, CD36, CD38, CD47, CD5, CD53, CD55, CD70, CD86, CDC42, CDC42EP1, CDC7, CDCA7L, CDH10, CDH18, CDH23, CDH3, CDH6, CDHR3, CDK13, CDK14, CDK15, CDK5RAP2, CDKAL1, CDKL1, CDKN1A, CDRT15, CDS2, CDYL, CELF2, CELSR1, CENPU, CETP, CFAP20, CFAP276, CFAP299, CFAP54, CGNL1, CHD1, CHD1L, CHI3L2, CHRAC1, CHRM3, CHRM5, CHRNA6, CHST1, CHST11, CHST15, CHSY1, CIB4, CIC, CIITA, CIT, CLCN7, CLDN23, CLEC12A, CLEC17A, CLIC5, CLIP1, CLMN, CLMP, CLN8, CLNK, CMIP, CMKLR2, CMTM7, CMTM8, CNOT2, CNTNAP4, CNTRL, COA5, COBL, COG3, COIL, COL8A2, COLEC11, COLQ, COMMD6, COMMD8, COQ2, CORO1C, CORO6, COX4I2, COX8C, CP, CPEB3, CPEB4, CPNE3, CPO, CR2, CRB2, CREG2, CRIM1, CRTAP, CRYGS, CSF1R, CSGALNACT1, CSMD3, CSNK1A1, CSNK1G1, CST7, CTCFL, CTIF, CTLA4, CTNNA1, CTPS1, CTSB, CTSK, CTSZ, CUEDC1, CUX1, CWC15, CXCL13, CXCL17, CXCR4, CXXC5, CYB5B, CYBC1, CYP26B1, CYP26C1, CYP7B1, CYRIA, CYRIB, DAAM1, DAB2, DAD1, DAGLA, DAPP1, DARS1, DCAF13, DCC, DCDC1, DCHS1, DCK, DCN, DCTD, DCTN2, DDB2, DDN, DDOST, DDX10, DDX18, DEK, DERA, DERL1, DESI2, DGKD, DGKG, DHRS12, DHRS4, DHRS7B, DIAPH1, DIP2C, DIPK1A, DIPK2A, DLGAP2, DLST, DMAC1, DMRT3, DMXL1, DNAH14, DNAI7, DNAJA4, DNAJC1, DNASE1L3, DNM1L, DNTT, DOCK5, DOCK9, DOP1A, DQX1, DSC3, DSE, DSG2, DST, DTNBP1, DTWD2, DTX2, DTX4, DUSP26, DUSP5, DYNC1H1, DYNC1LI1, DYNC2H1, DYRK1A, DYSF, E2F3, E2F5, E2F7, ECE1, ECHDC1, ECHDC3, EDEM1, EDEM3, EDN3, EEA1, EEF1AKMT1, EEPD1, EFCAB13, EFCC1, EFNA5, EFR3A, EGF, EHF, EIF2AK4, EIF3D, EIF4E, ELK3, ELK4, ELMO1, ELOVL6, EMB, EML6, ENDOD1, ENDOU, ENOX1, ENTHD1, ENTPD4, EPAS1, EPB41, EPB41L1, EPC1, EPC2, EPHA7, EPHB1, EPHB3, EPHX1, EPS8L2, EQTN, ERC1, ERCC1, ERG, ERGIC1, ERICH4, ERMP1, ERN1, ERO1B, ERP29, ESD, ESR1, ESRRG, ETNK1, ETS1, ETV5, ETV6, EVA1C, EXOC2, EXOSC6, EYA3, F2R, F2RL2, FAABTP, FAAH, FAM107B, FAM111B, FAM114A2, FAM117B, FAM170B, FAM174A, FAM177B, FAM193A, FAM20B, FAM220A, FAM241A, FAM3C, FAM53B, FAM78A, FARP2, FASLG, FBH1, FBRSL1, FBXO15, FBXO4, FBXW11, FBXW7, FCGR2A, FCHO1, FCHSD2, FER1L5, FEZ2, FGF20, FGFR2, FGG, FIGNL1, FKBP5, FLNB, FLOT1, FLT1, FLT3, FMN1, FMO5, FN3KRP, FNBP1, FNDC1, FNDC3A, FNIP2, FOS, FOXE1, FOXO1, FOXP1, FRMD3, FRMD4B, FSD1L, FSD2, FUT4, FYB1, FYN, GAB2, GABRR2, GABRR3, GADD45A, GADL1, GALNT11, GALNT2, GALNT6, GALNT7, GALNTL6, GALR1, GAREM2, GATAD2B, GBE1, GBP6, GCNT1, GCSAM, GDI2, GDPD4, GFI1, GFOD1, GGA3, GGCT, GGCX, GGPS1, GINS1, GIT2, GJB6, GK3, GLDC, GLG1, GLIPR2, GLIS1, GM2A, GMCL1, GMDS, GNA12, GNA13, GNAI1, GNAQ, GNB5, GNE, GNG2, GNG4, GNPNAT1, GNRH2, GNRHR, GNS, GOLGA5, GOLIM4, GOLM2, GORASP1, GOT1, GP5, GPATCH11, GPCPD1, GPR132, GPR171, GPR18, GPR3, GPR68, GPRIN3, GRAMD1B, GRB10, GREB1, GRHPR, GRID1, GRK5, GRPEL1, GSAP, GSE1, GSN, HABP2, HACE1, HAO1, HAPLN1, HCRTR1, HDAC9, HDDC2, HDIP1, HECA, HELZ2, HES1, HEXB, HGF, HGSNAT, HHAT, HHIP, HHIPL2, HHLA2, HIP1, HK2, HLA-DMB, HLA-DOA, HMBOX1, HMCES, HMGB1, HMGCS1, HMHB1, HOMER1, HOMER2, HOPX, HPCAL1, HSD17B13, HSD17B6, HSPB3, HSPG2, HTR2A, HTR3A, HTRA4, HVCN1, IARS1, ID3, IDH3A, IER5, IFI16, IFIH1, IFNAR1, IFNK, IFNLR1, IFT52, IFT81, IGF2BP2, IGF2R, IGLL5, IHH, IKBKB, IL10RA, IL12A, IL12RB1, IL12RB2, IL15, IL15RA, IL16, IL1R1, IL1R2, IL1RAP, IL21R, IL22, IL33R, IL4R, IL5, IL6R, ILDR1, ILDR2, INHBE, INPP4A, INPP5A, INSM1, INSR, INTS10, INTS2, IPCEF1, IQCJ-SCHIP1, IQGAP2, IQSEC1, IRAG2, IRAK2, IRF2, IRF2BPL, IRF8, IRGC, IRX1, ISG20, IST1, ITGA6, ITGA9, ITGB1BP1, ITGB5, ITGB6, ITGB7, ITM2B, ITPR1, ITPRID2, JAK1, JARID2, JCAD, JDP2, JMJD1C, JUP, KANK1, KAT2B, KATNAL1, KAZALD1, KCNA3, KCNA5, KCNAB2, KCNC2, KCNIP1, KCNJ3, KCNK7, KCNMA1, KCNMB1, KCNN3, KCNQ1, KCNQ3, KCNS3, KCNV1, KCTD12, KCTD19, KCTD5, KDM4C, KDM8, KDR, KEAP1, KHDRBS2, KHDRBS3, KIAA0408, KIAA0513, KIAA0586, KIAA1217, KIAA1671, KIF13B, KIF14, KIF1B, KIF20B, KIF26B, KIF6, KLF13, KLF2, KLF5, KLF7, KLF9, KLHL18, KLHL3, KLHL6, KLRG1, KLRG2, KMT2A, KPNB1, KRR1, KRT81, KRTAP19-8, KYNU, LAMA3, LAP3, LAPTM5, LARP4B, LATS2, LBH, LBR, LCORL, LDHD, LDLRAD4, LEFTY2, LEPROT, LEPROTL1, LFNG, LGALS3, LGMN, LGR5, LIFR, LILRA4, LILRB1, LIMD1, LIMS1, LIPH, LIX1, LMBRD1, LMNA, LMNB2, LMO1, LMO2, LMO7, LOC728743, LPAR1, LPAR5, LPCAT1, LPP, LRATD2, LRBA, LRCH1, LRMDA, LRP12, LRP1B, LRP2BP, LRRC15, LRRC43, LRRC70, LRRC74A, LRRC8C, LRRIQ1, LRRK1, LRRN1, LTA, LTA4H, LTC4S, LXN, LY75-CD302, LY86, LY9, LY96, LYPD8, LYPLA1, LYRM2, LYSMD2, LYST, LYZL4, MAD1L1, MAF, MALT1, MAML3, MAN1C1, MAN2A2, MANBAL, MAP1LC3B, MAP1LC3C, MAP3K1, MAP3K14, MAP3K5, MAP3K7CL, MAP3K9, MAP4K4, MAP6, MAPK14, MAPK1IP1L, MAPKAP1, MAPKAPK2, MAPRE1, MARCKS, MARCO, MARF1, MARK1, MAST2, MAST4, MATCAP2, MB, MBOAT1, MBP, MCF2L, MCFD2, MCHR1, MCM3, MCPH1, MCTP1, MDFI, MDFIC, MDM4, ME3, MED13L, MEF2A, MEF2C, MEF2D, MELK, MELTF, MEMO1, METTL3, MFSD12, MGAT4A, MGAT5, MGLL, MGMT, MGST2, MICAL1, MICAL3, MICALL1, MIDEAS, MIER3, MLEC, MMP17, MMP2, MN1, MNAT1, MOB3B, MOGAT1, MORC1, MRNIP, MRPL13, MRPL32, MRPL35, MRPL46, MRPS22, MRPS23, MRPS9, MRTFA, MS4A12, MS4A13, MS4A7, MSANTD4, MSGN1, MSH6, MSR1, MSTN, MTCL1, MTF2, MTG1, MTHFD1L, MTMR12, MTMR4, MTMR6, MTO1, MTPAP, MTRFR, MTSS1, MTURN, MTUS1, MUTYH, MVP, MX1, MYB, MYBPC1, MYCBP2, MYL12B, MYLIP, MYLK, MYO10, MYO1E, MYO5A, MYO7B, MYO9B, MYOF, MYOM1, N4BP2L1, NAA20, NAA25, NAB1, NAP1L1, NBAS, NCK2, NCOA2, NCOA3, NCOA6, NCOA7, NCOR2, NDRG4, NDUFB9, NDUFV2, NECTIN1, NEDD9, NEK6, NEK7, NEMP2, NEURL1B, NEURL3, NEXN, NFKB1, NFKBIA, NFX1, NHLRC2, NIBAN1, NINJ2, NIPAL1, NIPSNAP3A, NOTCH4, NPBWR2, NPLOC4, NPR3, NPY, NR2F2, NRBF2, NRIP1, NRP2, NRXN3, NSD3, NSMCE2, NSUN7, NTMT1, NTRK2, NUAK2, NUBP1, NUCB2, NUDT13, NUGGC, NUMB, NUP160, NUP210, NUTM2A, NYAP2, OAS1, OAS2, OCIAD1, OLFML2A, OLFML2B, ONECUT1, OPCML, OPRK1, OPRM1, OPTC, OR7C2, OR7G3, ORMDL1, OSBPL3, OSBPL5, OSTN, OTP, OTUD4, OXER1, OXR1, P2RY14, P2RY2, P4HA3, PACS1, PACS2, PACSIN1, PAG1, PAK1, PALD1, PALM2AKAP2, PAPOLG, PAPSS2, PARP15, PARVB, PCDH1, PCDH8, PCM1, PCMTD1, PDCD6IP, PDE1A, PDE4A, PDE4B, PDE4D, PDE8A, PDGFB, PDGFC, PDGFRA, PDIA3, PDIK1L, PDS5B, PEAR1, PELI2, PFKFB2, PFKFB3, PFKP, PGAP1, PHF19, PHF23, PHLPP1, PHTF1, PHTF2, PICK1, PIK3AP1, PIK3C2B, PIK3R1, PILRA, PIP5K1B, PITPNM2, PITX2, PKIG, PKN2, PLA2G12A, PLA2G4A, PLBD1, PLCB1, PLCB4, PLCL2, PLD1, PLD4, PLD5, PLEKHD1, PLEKHG1, PLEKHM2, PLN, PLOD2, PLPP1, PLVAP, PLXDC1, PLXNA2, PLXNC1, PMAIP1, PMEPA1, PNKD, PNMA8B, PNPLA1, POC5, POLD4, POLI, POU2F1, POU2F2, PPFIA4, PPFIBP2, PPIF, PPM1D, PPP1R12A, PPP1R1C, PPP1R2B, PPP1R3B, PPP1R3G, PPP2CA, PPP2R1B, PPP2R5C, PPP2R5E, PPP4R3A, PPP6R3, PRDM1, PRDM11, PRDM8, PRELID2, PREX1, PRG4, PRICKLE1, PRIM1, PRKCB, PRKCD, PRKCE, PRKCH, PRKD1, PRKDC, PRLR, PRND, PROC, PROM1, PRR3, PRR5L, PRUNE2, PSD3, PSEN2, PSMD7, PSME4, PSMG1, PTAFR, PTGER2, PTGER4, PTGR3, PTGS1, PTH1R, PTH2R, PTK2, PTPN1, PTPN11, PTPN2, PTPRD, PTPRE, PTPRJ, PTPRO, PTTG2, PVALB, PWWP2A, PXDN, PYGB, QRSL1, R3HDM1, RAB11A, RAB12, RAB14, RAB21, RAB30, RAB5IF, RABEP2, RABGAP1L, RAC1, RAD51B, RAET1E, RAI14, RALGAPA2, RALGDS, RANBP3L, RAP1GDS1, RAP2B, RAPGEF1, RAPGEF2, RAPGEF4, RAPGEF6, RARRES1, RASA3, RASD1, RASGEF1A, RASGEF1B, RASGRF1, RASL11B, RASSF2, RB1, RBM14-RBM4, RBM26, RBM38, RBMS1, RBMS3, RCAN1, RCSD1, RECQL5, REEP5, REG3G, RELL1, REPS1, RERE, RERGL, RETN, RFC2, RFFL, RFTN1, RFXAP, RGCC, RGL1, RGS1, RGS12, RGS6, RGS9, RHBDF2, RHEB, RHNO1, RHOB, RHOBTB2, RHOBTB3, RIC1, RILPL1, RIMKLB, RIN2, RIN3, RIPOR2, RLN3, RMC1, RMI2, RMND1, RNASE12, RNASEH2B, RNASET2, RNF11, RNF111, RNF122, RNF175, RNF4, RNF6, RNLS, RPH3AL, RPL19, RPL26L1, RPLP1, RPRD1A, RPS27A, RPS6KA2, RRAS2, RREB1, RSKR, RTN4, RTN4RL2, RTP3, RUBCN, RUBCNL, RUMY3, RUNX1, RUSC2, RXFP1, RXFP4, RXRA, RYR3, S100A6, SACS, SAMD4A, SAMD4B, SAMD8, SAMHD1, SAR1B, SATB1, SAV1, SC5D, SCAMP5, SCARA3, SCARB2, SCFD2, SCML4, SCN3A, SCOC, SCPEP1, SCRT2, SDC3, SDHA, SDK2, SEC14L1, SEC14L5, SEC63, SELL, SEMA3A, SEMA4D, SENP7, SERP2, SERPINB9, SERPIND1, SERPINF1, SESN1, SESN3, SETBP1, SETD9, SFMBT2, SFT2D3, SGIP1, SH2B3, SH2D4B, SH3BP5, SH3RF1, SH3TC1, SHB, SHISAL2A, SHPRH, SIAH2, SIL1, SIPA1L2, SIPA1L3, SIRPA, SIRT1, SIT1, SLC15A4, SLC17A5, SLC1A2, SLC1A3, SLC22A11, SLC24A5, SLC25A28, SLC25A36, SLC27A6, SLC2A14, SLC2A3, SLC2A5, SLC2A6, SLC2A9, SLC34A1, SLC35G2, SLC37A1, SLC37A2, SLC38A1, SLC38A2, SLC38A6, SLC39A10, SLC39A11, SLC44A2, SLC45A4, SLC4A4, SLC51A, SLC5A3, SLC60A1, SLC7A5, SLC7A7, SLC8A1, SLC9A9, SLC9B2, SLC9C1, SLCO2B1, SLCO3A1, SLCO5A1, SLIT2, SLK, SLMAP, SMAD3, SMC6, SMCR8, SMG1, SMG5, SMG9, SMIM14, SMIM18, SMIM23, SMIM29, SMIM3, SMNDC1, SNAPC1, SNN, SNTG1, SNX10, SNX29, SNX9, SOCS2, SORBS3, SORCS1, SORL1, SOS1, SOX4, SP140, SP3, SPAAR, SPACA1, SPAG17, SPAG6, SPARC, SPATA13, SPATA21, SPATA24, SPATS2, SPATS2L, SPEF2, SPG11, SPINK2, SPMIP3, SPMIP7, SPNS3, SPOCK3, SPON1, SPON2, SPOPL, SPRED2, SPRING1, SPRY1, SPRY2, SPRYD3, SREBF2, SSH1, SSPN, SSR1, SSR3, ST3GAL1, ST3GAL4, ST3GAL5, ST6GAL1, ST8SIA1, ST8SIA5, STAMBPL1, STARD13, STARD3NL, STARD7, STAT5A, STEAP1B, STK24, STOML1, STPG4, STRBP, STX11, SUCNR1, SUN1, SUSD2, SUSD6, SVIL, SWAP70, SYCP2L, SYF2, SYNC, SYNDIG1, SYNDIG1L, SYNE2, SYNE3, SYNGR1, SYNM, SYPL1, SYT1, SYT16, SYT17, SYT6, TAB2, TACC1, TACR1, TAGAP, TAPT1, TATDN3, TBC1D1, TBC1D14, TBC1D20, TBC1D2B, TBC1D9, TBCC, TBPL2, TCAP, TCF4, TENM3, TENT5C, TEP1, TERF2, TES, TET3, TEX101, TEX2, TEX264, TEX29, TFCP2L1, TFEB, TGFB3, TGFBR1, TGFBR2, THBS1, THSD7A, TIAM1, TICAM1, TIFA, TIGD6, TINAGL1, TINF2, TIPE3, TJP2, TKT, TLDC2, TLE4, TLR10, TM4SF4, TMCC3, TMEM106B, TMEM108, TMEM125, TMEM163, TMEM170A, TMEM170B, TMEM18, TMEM185B, TMEM200C, TMEM229B, TMEM247, TMEM273, TMEM37, TMEM39B, TMEM45A, TMEM63A, TMEM8B, TMEM91, TMOD1, TMPRSS15, TMPRSS2, TMSB10, TMX3, TMX4, TNFAIP8, TNFRSF13B, TNFRSF21, TNFSF13B, TNIP2, TNRC6B, TNS3, TOP1, TOR4A, TOX, TP53AIP1, TP53I11, TPCN1, TPO, TPPP, TRABD, TRABD2A, TRAF3IP2, TRAK1, TRAK2, TRAP1, TRAPPC9, TRERF1, TRIM14, TRIM22, TRIM43, TRIM71, TRIP12, TRPC3, TRPM4, TRPS1, TSHR, TSHZ1, TSHZ3, TSLIG3B, TSPAN14, TSPAN9, TSPYL5, TTC28, TTC39C, TTR, TULP4, TUT4, TUT7, TWF1, TXK, TXLNB, UBAC2, UBASH3B, UBE2D2, UBE2E1, UBE2E2, UBE2J1, UBE2K, UBE2L3, UBL3, UCK1, UFM1, UGGT1, UMODL1, UQCRHL, UROD, USP2, USP25, USP4, USP46, USP6NL, USPL1, UST, UTRN, UVRAG, UVSSA, UXS1, VAMP5, VAPA, VAV3, VIT, VNN2, VPREB1, VPS13C, VPS41, VPS54, VRK2, WDR1, WDR26, WDR49, WDR70, WDR72, WEE1, WFS1, WHAMM, WHRN, WIPF1, WIPI2, WNK1, WNT8A, WWTR1, XBP1, XIRP1, XPA, XPR1, XYLT1, YIPF1, YPEL2, YTHDC1, YWHAQ, ZAR1L, ZBTB16, ZBTB2, ZBTB43, ZC2HC1B, ZC3H12C, ZCCHC24, ZCCHC4, ZCCHC7, ZDHHC17, ZDHHC18, ZDHHC19, ZDHHC22, ZFYVE28, ZHX3, ZMAT3, ZMIZ1, ZMYND15, ZNF133, ZNF217, ZNF248, ZNF281, ZNF366, ZNF367, ZNF385C, ZNF487, ZNF496, ZNF592, ZNF644, ZNF703, ZNF750, ZNF791, ZSCAN16, ZSCAN20, ZSWIM6
